Source: Rummagene, which extracts columns of genes from supplementary tables. Genes are given as human symbols even where the study used another organism, and not in the table's order.

Genes (5): CDKAL1, CDKN2B, FTO, KCNJ11, SLC30A8
Column: peerj-05-3414-s002.docx-0-Gene
Caption: the method for determining the genotypes of the examined loci are presented in supplementary **Table S1**  Click here for additional data file

Paper: PMC5511504
